Paper: PMC9561883
Gene lists read by software from the paper's tables and supplementary files (Rummagene). Names were converted to human gene symbols, whatever the organism studied; row order is not kept.

Column: Table3.XLSX-corResult-Immune_genes
Caption: Click here for additional data file
Genes (290): ACAP1 ACP5 ADA2 ADAM23 ADAMTS4 ADAMTS8 ADCYAP1 ADGRE3 ADRB2 ALPL APOBEC3G APOC1 APOE APOL3 APOL4 ARHGAP25 ARHGAP30 ARHGAP9 ARL4C BEX1 BHLHA9 BHMT2 BMP6 BRINP3 CADM3 CASS4 CCDC184 CCL22 CCL23 CCL3 CCL3L1 CCL5 CCR10 CCR2 CCR5 CCR8 CD177 CD27 CD300E CD38 CD40 CD7 CD84 CD8A CFP CHL1 CHRNA3 CHST2 CIBAR2 CIITA CILP CLEC10A CMA1 CMKLR1 COL15A1 CORO1A CP CPNE5 CPZ CR2 CRTAC1 CSF2 CSF2RB CSTL1 CTSG CXCL13 CXCL5 CXCL6 CXCL8 CXCR1 CXCR2 CYSLTR2 CYTH4 DHH DMBT1 DOCK10 DOCK2 DOK2 DPEP2 DRD5 EBF1 EGR2 EOMES EPHA7 EVL FAM124B FCAR FCGR1A FCGR2A FCRL3 FCRL6 FDCSP FGD2 FMNL1 FPR2 GALNT14 GAP43 GAS7 GBP5 GFPT2 GIMAP1 GIMAP4 GIMAP7 GIMAP8 GLI2 GNLY GPNMB GPR174 GPR176 GPR25 GPR68 GSC GZMK GZMM HCAR2 HCAR3 HCLS1 HLA-DOB HLA-DQA1 HLA-DRB1 HMSD HOMER2 HRH2 HTRA4 HVCN1 ICAM3 IFFO1 IFIT3 IGL IL10RA IL12RB1 IL16 IL1B IL21R IL24 IL2RB IL4I1 IL6 IL9R IRF4 ITGA5 ITGAL ITGAM ITGAX ITGB2 ITGB7 ITK JAK3 JAKMIP1 KCNJ10 KCNN3 KLRG1 KRT5 LAX1 LGALS2 LILRA2 LILRA4 LILRB1 LOC102723475 LRRC8C LSP1 LTB LY9 MAMLD1 MAP4K1 MEFV MICU3 MMP1 MMP25 MMP3 MMP8 MOXD1 MYO1F MYO1G MZB1 NCF1 NCOR2 NFAM1 NFATC1 NIBAN1 NLGN4X NLRC3 NLRP1 NNMT NR4A3 NRROS OR2I1 OSCAR OSM P2RX1 P2RX7 P2RY6 PAEP PAPPA PARP15 PDCD1 PDE4B PENK PHACTR1 PIK3CD PIK3R5 PIK3R6 PILRA PLA2G2D PLCG2 PLD4 PLXNA4 PPP1R16B PRAM1 PRKAR2B PROK2 PSTPIP1 PTAFR PTGDS PTPRC PTPRN PTPRU RAB35 RASAL3 RASGRP1 RASSF5 REG1A REG1B RELL1 RELN RETN RGS19 RHEX RIPOR3 RUFY4 S100A12 S1PR4 SAMD9L SASH3 SCIMP SELP SELPLG SEMA3D SEPTIN1 SFTPA2 SH2D3C SIGLEC1 SIGLEC6 SIGLEC7 SIRPB2 SLC25A48 SLC2A5 SLC31A2 SLC37A2 SLFN11 SLFN12 SLFN12L SMTNL1 SOCS1 SOCS3 SPIB SPN SSC5D STAB1 STAC SYNGR1 TASL TBC1D10C TBX21 TFPI2 THEMIS2 TIFAB TIGIT TIPE2 TLR8 TM6SF1 TNC TNFRSF4 TNFRSF8 TNFSF13B TNN TPSAB1 TRAF3IP3 TREM1 TRPC6 TRPV2 TRPV6 UBASH3A UCN2 VPREB3 WAS WDFY4 ZAP70 ZBTB32 ZIK1
